Source: Rummagene, which extracts columns of genes from supplementary tables. Genes are given as human symbols even where the study used another organism, and not in the table's order.

Genes (75): OTUD7A PAIP1 HMMR GRPEL1 PLB1 SLITRK4 MYEOV MAN2A2 PRXL2A ZNF217 OCIAD2 CPQ HACD3 COMMD10 LRP11 ZFP57 CCDC85A DNAJC5G SRARP AADAT PVRIG C8G DTNB JMJD4 RELT TENT5A SESN2 ACY3 UNC13D ZSWIM3 SPATA31G1 NUP37 CCL26 TRPA1 SESN1 SHQ1 GAS7 ATP6AP2 GOLGA5 SDR39U1 UNC5D CXCR4 DCT MAJIN CD163 GCA STK32C ARMCX1 UQCRC1 TMEM270 MPHOSPH6 CCDC93 TMEM52 AKAP6 ETFDH HBQ1 TOR3A ZNF85 SLC2A4RG CRYL1 SLC25A27 SNX4 CRADD SRP19 CD3E TARS2 RBM11 GPA33 CHST9 TGM1 SLC45A1 DHTKD1 LAP3 ITFG2 TYW3
Column: oncsis201520x8.pdf-172-CAMK2B
Caption: Click here for additional data file

Genes (74): SERPINF2 LYSMD2 CASP4 PPIE HDIP1 PLEKHA6 KLHL32 FAM53A TECTA CLCNKB C1S MRPS18C PSMC1 WNT6 HMGN5 RERG NTS SPMAP2 PCK2 COLQ TMEM107 TM4SF1 JAK3 CCL19 SIGLEC5 DGLUCY SIN3B CFAP184 CHN2 TMPO TPST2 NOD1 OSBPL2 DDX4 ARL2BP TMPRSS6 USP27X METTL21C CCT8L2 MITF CCKBR SIRPB2 SPIB MAT1A CELF6 UPF3B ERN2 HADHB DNAJB9 SMIM43 MPZL3 MRPL44 YIPF5 SULT1C4 SLC6A2 MACO1 LCA5L CAMK4 RAD50 LCN2 DMPK WDR36 STOML3 CDSN SIDT1 NDUFS2 KLHL35 ME2 SNX24 SYP SNX2 GPR135 NALF2 NAALADL2
Column: oncsis201520x8.pdf-173-GAPT
Caption: Click here for additional data file

Genes (75): SPAG7 MRPL39 AKAP3 DNAI1 UTP4 RELL2 ETFB BKGD DNAJC8 TCEAL8 FRRS1 BSPRY WDR38 GRID2 SERTM1 ZPBP IL9R TSLIG1 IFNA6 PTPN11 C1QA TMEM268 TNFRSF11A OPRD1 GPC1 TDRD9 STC1 LGSN ACER3 HLA-DRA ARMC12 APEH MTX2 PTRHD1 CNPY2 ITLN1 AARS2 PNMT ADTRP DOK4 PLA2G2A ZNF32 PLSCR2 MPP2 VRK3 TCHP TOP6BL WBP4 SNCB MYLK4 KRTAP4-12 SERPINA4 BTN3A1 KHDC1L COL24A1 EMC7 OPN5 CD84 NAP1L3 TCP11L1 FAIM NLN CELA3A ADAMTS17 COL23A1 MAL CDH24 PYCARD NR1I3 C6 ZBTB17 CPLX1 ATP6V1A ZNF789 CDC42EP2
Column: oncsis201520x8.pdf-174-CASC4
Caption: Click here for additional data file

Genes (76): ZC3H12C MYADML2 ACSL5 CD36 AURKC ACKR5 FUNDC2 C1orf54 C4BPA BABAM1 DEFB125 PIWIL2 VKORC1 ARFGEF2 TNNC2 SASH1 MCRIP2 RFC2 PPP1R7 SLC2A5 HOOK1 ZFX LAMB3 ACAT2 CARS1 TMC5 OSCAR PDSS2 LSM4 COPS5 LGR4 SLC7A14 DOCK2 SHISA7 C19orf18 FCHSD1 BZW1 CD7 MS4A4A ASL BEX3 NMRK1 PSMD10 MAGI2 PLD1 STARD5 FAM131C SULT1C2 TPD52 DHODH MS4A6A METTL22 ALDOB FAM228A ICAM2 EPB41 TGFA SYCP3 KCNK12 AOAH SLC7A10 RAB29 RGS14 TYROBP APCS CNOT6 STEAP1B MEPE SYT16 GNB3 C2orf80 HAGHL SEMA4D SLC4A4 PIWIL1 CD164
Column: oncsis201520x8.pdf-175-TREML4
Caption: Click here for additional data file

Genes (78): CRB1 HLA-DMB SORT1 PIH1D2 HAVCR2 AAGAB ZNF3 PLCH2 GCM2 GMFG N4BP3 IFNA17 GRHL3 ATP6V0D1 PLA2G1B ERVFRD-1 PTPRC LAMA3 GNAI1 MRPL35 PLEKHG3 ADGRG4 CHPF PRSS16 EXD1 WFIKKN2 LMBRD1 CATSPERB SPATA45 OR7C2 SLC7A11 RRAGC FAM181A ABCA12 HPS3 ACSM2A SPMIP6 RNASE3 PHF6 RPP25 DNAH12 OPRK1 TMEM37 PTPRN2 PTCHD1 TBK1 FANCE SWSAP1 ODF2L OAZ1 PSMB4 RPS6KA4 ERP27 CD28 GPR34 SERPINA1 DRD2 SEMA4F LEP SLC25A4 TIAM2 MRPS30 PCCB CDK5R1 POU3F3 DUSP23 ANXA13 XRCC4 TRIM61 ZMYND10 CDH22 KLF10 ZFAT AICDA YDJC ACVR1C TMEM88 C16orf46
Column: oncsis201520x8.pdf-176-GABRA2
Caption: Click here for additional data file

Genes (75): TMED9 PLPP5 DAP LONP1 PTGR2 TAS2R16 PIM2 EPHA6 GCNT3 PNPT1 TUSC1 MTTP VWA5A SLC25A40 PSME1 PCED1A SLC22A15 VRTN ZMYM3 POLR1H ZNF582 HAAO HKDC1 TNP2 LGALS2 BHLHE22 CDC50B GPR32 PAQR9 SELENOP IL25 HTR3C CILP CLEC7A CCNG1 CDX1 IL32 SEMA6A LY9 RCAN3 ECE1 SUGCT OIT3 PPP2R2C TYRP1 FEM1C RAB2A SLC2A13 PYM1 L2HGDH MYOF PIP5K1C SGK2 CCL21 PWWP2A RITA1 FNIP1 SPINT2 TSLIG3C MIPEP PDIK1L TMEM147 PKIB RBKS OBSCN PARP10 RHCE RGS3 MSX2 MMEL1 AGGF1 AVPI1 LLPH IZUMO2 CUL1
Column: oncsis201520x8.pdf-177-SERINC3
Caption: Click here for additional data file

Genes (77): ATMIN TBX22 E2F5 RNF10 CACNG2 KLHL12 FHIP1B C19orf33 TPK1 TTC7A ITSN2 PSMB3 SLC17A4 SEMG1 MCOLN1 EYA1 SPATA4 DRC4 ABITRAM TPST1 KLHL7 GPR37 RGS8 ABCA13 EXOC6B RNASE7 SHBG TOR2A SYT5 ASB14 USP43 XBP1 ADGRG6 HIP1 VTI1B SIGLEC8 CA14 SUOX EMC6 PPIH EFHB TREML1 KCNQ1 RHOF KNDC1 ITPK1 ELMO3 GIMAP7 OR7E24 ERG28 CCDC8 IGF2R WRAP73 DPM1 ADCYAP1 CNGA4 TMEM163 FBXW5 ARMC10 ACP4 NSMAF SRM FCRLB ZMYM6 GRM6 TBXAS1 ENY2 ZNF276 IGIP IDH3G ZDHHC13 RASSF5 PLA2G15 TAMALIN FITM2 ADH6 RHBDF2
Column: oncsis201520x8.pdf-178-SVIP
Caption: Click here for additional data file

Genes (73): IL5RA FGFR1 PHF7 SLC35A2 NDRG4 FGB AP3S1 GFOD2 IKBKB ARHGDIB NDUFB11 KIAA0930 SHISAL2A CBY2 C11orf86 UBL4A ARMH1 SEMA3E COA1 SPAM1 HTR1D TMEM79 TMPRSS5 RUNDC3A PDZD11 RPL39L DIAPH1 CCND2 DRC3 ARHGEF19 H6PD SPATA2 ASB8 BEND6 CTU2 CEPT1 FAM170B AQP11 CACNG5 PGAM5 LYZL6 APOOL BUD23 SCTR S1PR4 CEMP1 BTC NEK7 KPNA4 TMEM179 CHST13 GSTA4 MATCAP2 ABCB8 PARP11 STK3 RGMB ELSPBP1 NDUFB10 GFPT2 P2RY1 CROCC TMEM41A SYCP1 PENK MTLN CCDC78 MYPOP SRL ACSF2 DCTPP1 IRAG1 ZNF707
Column: oncsis201520x8.pdf-179-KIAA0125
Caption: Click here for additional data file

Genes (76): MEF2C ADGRL4 ARID3A ATG12 GFER GINS3 TEX35 UCHL1 CAMKK1 PSMD13 PTGES2 GPR39 CPA1 G0S2 PGM2 FASTKD3 DEFB114 PDPK1 SLC34A2 HSPA4L CYSLTR2 DMXL2 IFIH1 SLC9A9 DEFB119 FBXL18 FADS3 KCNMB1 PCGF1 DUOX2 MAGEB18 LINGO2 POLR2J2 CEACAM1 RBM18 TM4SF4 DPEP3 S100P MYO6 CDC5L LPIN2 LY6D CPB2 CRYAA LUZP4 HMGCS2 GADD45A HERPUD1 FKBP5 ENO3 REEP3 IL22RA2 PSMB7 FAM151A EEF2KMT MFAP3L SNTA1 IL18 SLC15A4 SH3BGR MRNIP RNF208 AZIN1 AP1S3 TMPRSS13 ASXL3 MRPL27 PAX4 C3orf22 SLC35A4 F3 EGLN3 ASZ1 PNPLA2 PAPSS2 NAPA
Column: oncsis201520x8.pdf-180-DOK1
Caption: Click here for additional data file

Genes (75): HDDC2 STMN4 CLU KAT2B CLC CPA2 ADORA3 CCDC9B IFRD1 LHX9 CRH SNTG1 NDUFB9 PRDM4 AOX1 SHARPIN KRT36 ANAPC2 GUCY2C RGS10 IFT52 SERPINA3 ACTR6 PRMT2IP PNLDC1 EPAS1 HSCB AMBP SATB1 COX4I1 ATG101 SLC6A16 SCGB1A1 PLPP7 SURF2 RNF146 SAT1 ITGB3BP YIPF4 GLYR1 EPOR KBTBD8 PCBD2 BTNL9 TMEM182 GJB2 SCG2 ARHGAP24 PBXIP1 FAHD2A PHKG1 TMPRSS11E BTD ERBB3 TMEM45A ATP5MK TBATA TMEM97 FLI1 SLC11A1 PGLYRP3 DAP3 ACSM5 PRELID2 CCL24 STK17A PIM1 SLC24A4 IL18RAP DMRTA1 MPP1 GRK5 TKTL2 ERVK3-1 VAMP4
Column: oncsis201520x8.pdf-181-KIR2DL4
Caption: Click here for additional data file

Genes (78): RNF150 GATB POU2AF1 SLC22A7 S100A7A PSMD6 FRMD1 ABHD5 ATP6V0A2 TRIM9 NDST4 TMEM72 TARBP2 ZNF831 CD9 KCNA3 WDR55 CCDC12 PDHA1 CNOT8 GOLT1A SLC25A2 MTHFD2 B3GALT4 ELAPOR2 MOSMO OSBPL3 GPATCH3 ELOVL5 ADGRG3 RPS21 TM4SF5 AHCY ALDH3A1 HAL PRR30 B4GALNT1 ATP5IF1 GKAP1 FBXO16 SCN9A RBP1 PRRG1 ILDR2 MLX SACK1A CHRNA2 SECISBP2 THAP8 EPHX2 CREB3L1 ZNF541 XKR4 EMB TENT2 WASHC3 SLC5A6 NSF GATD1 KLB A1CF ELL3 SLC60A1 TBC1D25 YARS2 TRMT10A CETN3 LCN12 PALLD MIOS FCER1G GUCA1C PIGT NTSR1 UNC13A NDUFA13 RDH13 NDUFS4
Column: oncsis201520x8.pdf-182-CRLF2
Caption: Click here for additional data file

Genes (74): CHST6 PKLR PKDCC ZNF135 ATOX1 PCSK5 POPDC2 MATK IQUB MRPL11 CHIA WWP2 TCN1 TMEM62 CAMKK2 C1orf162 FAM47B MTRES1 CLVS1 ARHGAP10 JHY DYNC2I2 OR2W1 LIMK1 COPS7A KDM1B SFMBT2 PRKCH UBASH3B ABCC2 ANKRD24 ANKMY2 BCS1L IL36B CDKN1B TES CRIP3 IL18BP FDCSP FRS3 CAMSAP3 HCRT TRADD VPS29 POLE4 CYP11A1 MAPKAPK3 TTLL11 DYDC2 RIMS1 IRS2 RPS6KL1 KCNA7 STRBP ATAD3A GPR157 DUSP1 TKFC OR10H3 MTIF2 EARS2 MSI1 NMRK2 TAAR1 GSPT2 TWF1 KRTAP4-7 CIAO3 RNASE6 LAD1 HFE GRHPR HSPA4 CBLL1
Column: oncsis201520x8.pdf-183-PLCH1
Caption: Click here for additional data file

Genes (77): RAB9B NPC1L1 ASB10 DLGAP1 DBI CNOT4 SIGLEC10 AKTIP CPTP STX1A EDAR ZNF169 IL11 ZNF429 TMEM128 BEST1 HSD17B8 PPP1R13B NHLRC3 CEACAM4 POMP TUBA4A DENND4C A4GALT RIC3 POLR2C EPCIP SNRNP25 LMNTD2 PRR35 CAMKMT DCAF12L2 SEPTIN4 COX14 PLA1A NUDT6 TCF15 GNAO1 OSBPL9 S100A7 TMBIM6 TMOD2 XIRP1 MTSS1 PIGU EME2 PLEKHB2 MRPS12 SETDB2 CFAP119 NPL NLRP6 SLC10A3 NAMPT IQCK GATA6 SLC25A48 CFAP68 DUSP3 CDC42SE2 NBPF4 CBLN1 OMA1 OR2C1 GNG7 CUZD1 HMGN3 NECAB3 SLC5A1 CHRDL2 ELMOD3 VSTM2A TOX3 LYNX1 PIGX PUS7 TRIM29
Column: oncsis201520x8.pdf-184-MAPT
Caption: Click here for additional data file

Genes (75): GKN2 ZNF783 SF3B6 UQCC4 ZDHHC21 SIRAL2 MAP1A PNPLA1 PAPLN C6orf89 APOH OR2C3 LARP1 MAN2A1 VAMP8 GLYAT ATG4D CCDC112 TRPC7 MRPL51 COL9A1 PDCD2 SLC25A38 RDX DAGLA MDH1 UXT PPP1R3E PKD2L2 NKAIN4 EXOC2 CSF3R TMC2 MUTYH KRT9 NPTX2 SCN3B PEX39 MUC17 TRIM36 RUFY1 EEF2K H2BW2 RAB17 VWA5B2 ORMDL2 GPR31 ZFYVE28 TXNDC17 NBEAL2 SLC39A11 IGFLR1 CYP8B1 SKIC3 TMEM116 KIAA0513 CTBS PMEL TFR2 ODAD4 MED9 NUDT7 PPIA USP13 LRRC3 CFDP1 FAM13B CIB1 RAB3B ELAPOR1 CACYBP ARSB SCAMP5 LETM1 SLC17A1
Column: oncsis201520x8.pdf-185-PCYOX1L
Caption: Click here for additional data file

Genes (76): ATP5PB MPP7 DVL1 PHACTR3 NEU1 CRYBB2 GFUS SLC44A3 UPK3B DCAF12 ANAPC16 ANKRD13A ZNF385D PLEK2 CDKN2D SLC6A11 JAZF1 HEMK2 MCM9 DUOXA2 LIPI SHMT1 C14orf119 IQCH IL9 ZNF492 KRT25 TRAPPC6A FAM185A ARHGEF37 KRCC1 PF4V1 FOXN4 FLOT1 PTPRD CLDN15 PPFIBP2 TLX1 TAS2R41 NDUFB4 CALCR SLC27A5 OPRPN DMXL1 IL22RA1 TRPM1 SP140L FGF10 URM1 ITGA5 WDR87 BABAM2 LGALSL FFAR2 WWC1 LRRC1 TEX15 FCN3 USP25 COQ7 RTBDN PRX SNX13 SLIRP GCM1 CLDN3 SNCG RPP25L CEP120 OSGEP DEDD2 CDK7 TMEM123 ENAM RAP2C ADGRE3
Column: oncsis201520x8.pdf-186-PSTPIP1
Caption: Click here for additional data file

Genes (77): NMB INO80E OR7D2 AQP3 LCNL1 TMEM160 CDK19 CD38 CLDN23 PARVG RAMAC ZNF786 TSNAXIP1 ALAS1 TMEM126A RNPC3 CYP7A1 EML1 ACO2 COA5 PI3 LHPP EMC3 SLC6A1 FBXL15 MMD TMEM17 C2orf76 BBS12 COQ2 IRAK4 GRIA2 RAB20 DYNLT1 COMMD4 VPS26C SPG11 SLC7A13 ZNF468 NLGN3 CHAC2 POU4F2 GSTK1 ANXA9 SGPP1 TMEM267 CYP3A7-CYP3A51P GJD4 PMM2 HSP90AA1 B4GALNT2 MTRR TMEM139 RBMS1 GNPTAB LST1 ALPK3 TMEM229B SWAP70 KLHL2 COPS8 ZNF75A CHMP4A DENND11 ANAPC4 KNG1 CCDC22 NOC2L PPP1R13L ALDH9A1 OGDHL FDX2 BSN IL18R1 METTL17 WDTC1 GJB1
Column: oncsis201520x8.pdf-187-KEL
Caption: Click here for additional data file

Genes (76): S100A4 TMEM38A ANPEP GET1 JKAMP ABHD16B COMMD7 ADI1 ZBTB16 STOML1 MRPL14 SEL1L3 SFT2D1 POMC HGD DNAJC30 CCIN MBLAC2 HECTD3 EGFR NOS2 ABCA3 ZC3H7A SEPHS2 LILRB5 CHAC1 GRAMD1C DNAJC19 TMEM130 LRTM3 SEMA3G SLFNL1 TMEM117 HINT3 PSMB10 DSC2 PRKAB1 RS1 EFCAB7 IGSF3 SLC16A11 ITGAD MYL5 MED11 SMPD3 DHX29 NLRP9 GTF3A MAS1L LPO SYN3 ANKRD31 IL19 FKRP GNS THAP3 CEBPB CETN2 PHACTR4 ARHGAP26 PLEKHH3 P2RY2 ATP6V1C2 COX18 BCAS2 TLR5 AKR7A2 NUDCD2 KIRREL2 FCSK CPE NSMCE1 LOXL4 SGSM3 SFXN5 KANK1
Column: oncsis201520x8.pdf-188-APH1B
Caption: Click here for additional data file

Genes (77): SLC35B4 ZNF488 SLC25A46 MYOM3 HMGXB3 POP4 TP53RK CEP19 POLR2L G6PD ERMAP SNORC LYPLA1 CLCA1 PGBD2 IL15RA THAP1 PYGL ARRDC1 ZBTB46 USP31 PLLP LILRB2 DSG2 TBC1D22B ZNF398 CFAP36 SERPINA12 SRFBP1 HACD1 RNF6 CCDC32 MICOS13 FAM174A KIF3C CATSPER3 ARPC1A SHTN1 RNASET2 TTC29 AMPD3 SH3GLB2 AGPAT5 SRP14 MIF4GD SLC10A2 HMGCL ITPR3 ERLIN2 FOXP2 ECE2 FCGR1A ASB15 FAM78B ZC3HC1 SUSD4 TMEM192 AIRE MYPN DSCAM ZNF165 GPN3 RAB39A ARTN NUB1 TMEM14C PPIL1 GABRG2 COQ5 ACTA1 FSIP1 GOLT1B ARL6IP4 ITM2B CRHR2 DYNLL1 WNT2
Column: oncsis201520x8.pdf-189-RTN2
Caption: Click here for additional data file

Genes (74): SPATA24 NADK DYNC1LI1 ERV3-1 CD99L2 ZC3H6 WDR72 TCFL5 ZNRF4 CARD14 MAB21L4 LRFN2 REPIN1 ATP11A THG1L MFSD6 AGT TRMO CLEC2B SOWAHC KCNJ15 KCNA10 CALU ABI3BP UCKL1 CACNA1H SCP2 CAVIN3 TFF1 HSPA9 CPT2 MICB HCST PANX1 FAM111A CDX4 PSMB6 PDCD5 ACADS GLYATL2 RAX2 RALB MRPS27 SELENOH B4GALT7 PATL2 TAPBPL ZNF879 MSMO1 UCP2 SSTR5 IFNA21 PAQR3 MKLN1 BPHL SERINC1 ALPG COA8 PIGQ HVCN1 ANKS3 ELAC1 SH2D4A PLEKHF2 PCED1B TRAPPC14 NR3C1 AIF1 GTPBP10 GOT2 SNRPC CLIP1 DSC3 SLC9A8
Column: oncsis201520x8.pdf-190-sept-10
Caption: Click here for additional data file

Genes (77): AMN1 FBXO4 SIGMAR1 MICA MVD CDH17 FAM222A MAST4 SUCNR1 SYNGR2 OR7C1 ELF4 ARF5 ICOSLG MVK GRM1 MRPL37 OSTM1 ASRGL1 HCRTR2 PORCN GHRH GSX1 LRRC55 ZNF415 MYOG BNC2 TIMM21 ACAD10 TAGLN3 KCNN4 HEBP2 ABAT CATSPER2 NNMT MOCS3 MRM1 MYLK3 BHMT2 ZNF208 ALG14 SLC38A11 FBP1 PIERCE1 TMEM217 CYB5R3 FAM162A MAFK TPRA1 AFTPH CTNS EBAG9 GFI1 TCEA3 BAIAP2L1 MAP1LC3A SCGB2A1 TMIE PARP6 WDR17 KRT8 PRNP CISH CXorf65 LINGO3 BLNK SLC40A1 PZP PAK1IP1 GIN1 ZNF746 MAF1 INSL6 APEX2 GLCCI1 CRIPT BTN2A1
Column: oncsis201520x8.pdf-191-ANKLE2
Caption: Click here for additional data file

Genes (77): IRAG2 FAM170A POLD4 GK3 IZUMO4 NPPA AMBN CSGALNACT1 SMUG1 TIGD6 DHCR24 RPS6KA2 KBTBD3 PLOD3 ZMAT1 SRRM3 CLYBL NRTN KATNB1 SVBP FCHO2 KLHL27 CWC15 METAP1D C4BPB NDUFC1 ABCA4 MRS2 PCP4L1 KIAA0319L REEP5 DRAM2 RINT1 DLD SPATA13 SREK1IP1 SRI TMEM39B FGL2 GALNT7 LRP4 ZNF34 TWF2 BST2 LRP3 MKKS CHCHD10 LSM3 CLEC4M PCYT2 SYT14 TTC23L ZNF547 NRBF2 NAE1 HBZ FRMD8 MCCC1 ANKRD33 PSD4 C9orf72 RP9 RTL9 SPATA19 STRA6 IL33R ATXN7L1 MAPK11 SOD2 ETFRF1 GLRB TMEM51 TLL1 CHRNA4 ST8SIA1 PARK7 CTSD
Column: oncsis201520x8.pdf-192-FTH1
Caption: Click here for additional data file

Genes (75): STX1B ZNF117 CHST11 LYRM1 ZAN SYT4 PITX3 MRPL57 MRPL47 MED8 TALDO1 MTAP FYRD1 MGAT4C FGFBP2 EPS8 CFAP157 TMEM232 NHERF4 MECR BPIFA2 NPR3 VAPB TMEM63B CLVS2 CPEB4 KRTAP4-11 MISO1 RAP1A EGFL7 CHCHD4 SLC25A45 ERRFI1 SAMTOR SLC25A37 MND1 CLEC16A SPAG17 GCLM SULT1A2 AKR1B1 FAM220A LPCAT3 HERC3 IL7R TUSC2 GARIN1A NEDD4L TRPC3 SLC8A3 SLF1 SSU72 RFK CNTN3 CD40 TDO2 KLHDC4 AGXT RLIG1 CLINT1 CHCHD1 TAOK3 EXOSC7 HARS2 DEFB1 RARRES2 VPS37A SOHLH1 QTMAN PPP2CB GRIN3B TDRKH MCFD2 VNN1 ZDHHC7
Column: oncsis201520x8.pdf-193-ABHD16A
Caption: Click here for additional data file

Genes (78): PEX5L FHIP2B GLYCTK IFT20 OR13C4 SEMA5B HLA-DMA ACOT8 ZNF12 EPO IGSF1 FBXL17 TERB2 NDUFS6 TTC8 SLC67A2 LAMP2 CDK8 RARS1 APTX TMEM86A ADAD2 TIMMDC1 FETUB PLPBP NOPCHAP1 POLR1F ELOVL6 TXNL4B EZR KIF13B ZDHHC24 ISCU PSTPIP2 MNAT1 SAR1B TXLNG GTF3C6 MORN2 SLC7A4 RNF181 PELI3 KRTAP5-9 POU2F2 MED21 PCOLCE2 MRPL32 TERF2IP SNX12 SOD1 MUC12 ANKDD1A RMND5B ZNF41 ARL10 MPPED1 CXCL9 VAC14 CCZ1 SSX2IP CHPF2 FAM234B GOLGA7 BRMS1L AP4M1 PLPP6 RBM47 CHPT1 BPIFA3 P2RX6 CINP CMPK1 KLF15 ERP29 CACNG3 ADPRH RASAL3 TGFBR3
Column: oncsis201520x8.pdf-194-C15orf40
Caption: Click here for additional data file

Genes (77): GSTP1 ADAM23 SPN DLG3 RAB10 MR1 KRT7 RETREG1 CCNQ BLOC1S2 SIAE TESC PAPOLB ACE2 ENTPD5 PCDH8 HEXA SLC16A14 TP53I13 GDAP1 GLMP DECR1 CYSRT1 ANAPC5 KRT10 SLAIN1 C10orf95 AIM2 SLC49A3 TEX264 C10orf67 ZNRF2 CHST12 CACNG8 PICK1 UBAP1 CALB1 BTN3A2 MTERF3 ACVR1B ZNF576 ARHGAP30 PSMB5 SLC25A53 CLEC4E PYROXD1 TAP1 NEU3 TERB1 CALB2 NAGLU NDUFA7 COQ10A HIPK2 EIF2AK4 TEX13A HDDC3 GHRHR E4F1 BIN1 DNAH6 POLR3G STS SSC4D CARD16 ZNF777 PSMB1 ANK1 SNX31 PAXX BMP2K CPAMD8 C19orf73 ATP8B4 NQO2 PINX1 POT1
Column: oncsis201520x8.pdf-195-NTAN1
Caption: Click here for additional data file

Genes (78): SVOPL COL9A2 C3AR1 KLK8 TFPI TEKT1 ADRA2B MRPL22 ATG10 IGSF22 ADAT1 BNIP1 DEPTOR RTN3 ADCY3 TMEM161A GRB10 CPA5 UBE3B GUCA2B SDHC PPARD ANXA1 VSIG2 CRB3 SLC38A9 FAM114A2 EML5 MTARC2 DEFB118 ULK3 AVL9 NCKIPSD RRAGD CLIC2 FABP6 FGFBP1 REXO2 EIF2B3 HAGH CSDC2 P2RX4 LCE1B ELOC CPXCR1 WSB1 STAP1 SDSL PDE4B TMEM18 RDH8 MRPL34 PTCD2 CNGB1 ZNF385B SIK1 RNF125 TBC1D19 ISCA2 S100A8 HLA-B TSPAN4 OAZ3 HAUS2 NAA20 CYP3A4 TCTA PSEN1 PNPLA4 COQ8A RAB35 SLC16A10 HSD17B4 TMEM65 ACTL6B FAM9B PLAAT3 FBXL14
Column: oncsis201520x8.pdf-196-CHCHD5
Caption: Click here for additional data file

Genes (76): PRKAG2 FBXO25 RAPGEF3 ZNF688 CXorf58 GALC NAAA LDAH UBL5 TNPO3 PLEKHM1 PTP4A2 TRIM50 SHD FASTKD4 LSG1 NRG4 NPAS3 ZNF23 DDO COMMD9 GSR C15orf61 C3 TMEM106C GALNTL6 LARP4 FAM47A RALA TXLNB TXNDC12 MED31 PGLS PTPRU RDH11 NSDHL PSMA5 POMGNT1 WIPI2 BHMT LRRC25 CCT6B SPA17 NHERF1 ANXA4 CDC42BPG CCDC159 TAT MRPL1 LRRC20 METTL23 APPL2 SLC17A3 ZNF479 NGF KCNJ16 ATG5 GIT2 ACOT7 PGP DNASE1L1 VDAC3 CCM2 NKAP KNCN SELENOO IKZF4 AFG2B DCTN4 EFNA2 COQ8B MARCHF3 RAB24 FAHD1 MINDY2 CDV3
Column: oncsis201520x8.pdf-197-GHR
Caption: Click here for additional data file

Genes (75): TRIM55 TPSG1 VDAC1 KRTAP1-1 GRAMD1B ADRB2 DNMT3B TMEM143 AGTRAP UBE2H FAM184A HYCC1 FGGY HSPH1 DNAJB8 PC RSBN1L STX11 FUNDC1 CAPN13 DNAJA3 CAST DNAJC1 SAMD9L SRD5A1 SMOC1 SPINK1 CXCL14 IGSF11 SIRT4 ERGIC1 SRPRB ALDH5A1 CIB2 SPATC1 ANKRD29 ACYP2 NCOA7 GRB7 CCDC121 OSCP1 GALT CCNDBP1 FASTK BMPR1B MEPCE ACOT11 CLN5 GLOD5 EMC4 ZC3H11D IFT22 CPNE4 PLEKHJ1 PTPRK STK40 PLEKHH1 IFI6 RNF130 ZKSCAN5 ADAP1 TPCN1 SLAMF9 RHBDD3 CRYBA2 ZMAT2 CASR EFR3B FBXL13 ROGDI SMARCD3 PRPS2 CC2D1B NUDC LRRC8E
Column: oncsis201520x8.pdf-198-FBXO6
Caption: Click here for additional data file

Genes (78): PDRG1 SLC43A1 FAM227B FGD2 YAE1 PCLO LLGL2 PNCK SDHD NOL6 RAB32 BTNL8 OSBP2 CHRNB3 CASP1 CFB ITGAE ANO8 SFN C17orf58 MTIF3 PMAIP1 COQ6 MFSD8 VNN2 CYP17A1 TSC22D3 ZNF219 ACAT1 CAAP1 PRKCB PPIP5K2 CD274 PHETA1 KLHL21 MGAT4B TECPR1 LDHD C6orf120 DCTN3 TIMM17B HRH2 HORMAD1 MPV17L2 GON7 RBIS BCL7B SFXN1 SLC25A30 TMEM245 RAB11FIP4 MARCHF2 NUAK1 ZNF684 KLHDC9 RIGI RD3 PPTC7 SIKE1 RORC ADCY5 ADK CD24 ARPC3 WASHC4 KCNH2 AURKAIP1 SLC11A2 PLAAT1 ARMC2 SRGAP1 SLC12A6 CPO COX5A RSPH4A COL20A1 ELOVL2 ALG6
Column: oncsis201520x8.pdf-199-RILP
Caption: Click here for additional data file

Genes (79): MTCH1 RDH10 DYNC1I1 TRIM31 SCOC LILRA2 BIRC3 TXNL4A PGAP2 CERS2 RNLS ADAMTSL5 EPB41L4A SNX8 TEX29 INHA TMEM141 GALNT11 MRPL48 ADAMTS15 CNNM4 RBP5 HS1BP3 RER1 RASA1 CRACR2A ALS2CL ST6GALNAC2 EBF1 NDUFAF4 GPN2 COX6A1 ZNF593 FLNB RNF157 SLC30A2 MEAF6 NDUFA6 PDE6H RBCK1 UTP15 FAM174B PIGK PPIP5K1 PAFAH2 PLIN2 SLC4A9 PIGP TRIM4 GOLGA8A POGLUT1 CFAP300 CYC1 BEX5 TBC1D9B PYDC1 LPIN1 NEUROD4 ANK3 ZNF764 B3GNT8 GNPDA1 DNAI4 PRADC1 IRF6 ENTPD6 HSD3B7 CEBPG TMOD1 PLGRKT KIAA0040 PILRA CCN5 ZNF763 ZNF771 TAF12 TAX1BP1 TRAP1 ZNF251
Column: oncsis201520x8.pdf-200-MOSPD1
Caption: Click here for additional data file

Genes (78): VARS2 SHISA3 TM7SF3 IFT25 GPAA1 SLC41A3 SLC31A2 STEAP4 BTK CDC37L1 CALHM3 GNPTG HLA-A DGAT2 GATAD1 FAM221A ARMCX6 PLPP3 HSPB1 SEC16B RAB33A BORCS6 PYROXD2 ZCWPW1 PINK1 PAIP2 TSLIG3A TNS2 CCT6A STX12 DAB2IP MYO3A ALKBH3 INPP5J RDH5 PTPRR KRTAP4-1 ADAMTS13 PUDP MAPK9 HPS1 NDUFAF1 ACSF3 PTGFR OR5J2 DPH3 TMEM208 AKR1A1 S100A9 UQCC2 RBM19 SFXN4 DUSP22 SYNPO MOCS2 CTSL CYB5R4 GDE1 WDR41 C16orf95 PFDN4 DGAT1 FRMD5 BBS4 SLC29A2 CYB5R5 FLT3 ARMCX2 NKAPL ERMARD AQP8 SLC66A1 UBE2B ADCK1 SH3BP2 NKX2-8 PAH TBC1D8
Column: oncsis201520x8.pdf-201-BRD8
Caption: Click here for additional data file

Genes (75): HIGD2A IL17A TPP1 BOLA3 LRRK2 RNF170 MYOM2 C8orf33 DDAH1 ACOT6 FNTA GNMT DOCK5 SRXN1 NDUFA1 TSR2 ZFAND2A TMEM242 TMED5 PAXIP1 EPHA10 SIGLEC9 NIPSNAP2 CAPN9 YWHAG BMP10 COBLL1 APBB1IP WDR45 INSM1 PRSS36 IFT74 GM2A SCG3 COMMD8 GNRHR PVALB GUSB PDE4DIP WNK3 CP ARL14 PLBD2 POLR2K PRR13 HS6ST3 RBM28 SNCA BICDL1 ZCCHC9 MN1 PRDX3 ATP6V1B2 ATPSCKMT PLAGL1 ILRUN PRUNE2 THEM6 ITPRIP OR7A5 CDK14 BTG4 LRRC61 MCEE TMEM63C C8orf48 RNASE11 AIFM1 CPED1 IFFO1 MAPRE3 VPS41 METTL21A NCR3 PREX1
Column: oncsis201520x8.pdf-202-PEX1
Caption: Click here for additional data file

Genes (77): FAM47C MRPS35 ARHGAP17 FGA CAPZA2 SLC46A3 MT1G ZNF138 LACTB2 MOB3B GTF2IRD1 CDK10 NIPAL2 C5orf47 CXXC5 XK RTCA DTNA CPSF4 WDR91 CALHM6 PAG1 EPB41L4B POU3F1 PPARGC1A CCDC126 GATA1 SPSB2 ADAM8 UQCRFS1 SULT2A1 TMEM42 CES5A SMPD1 DYNC2LI1 VPS33A PSMB2 MRPL54 RGN FAM217B OSTF1 SEC11C KCNE2 HLA-G LYRM7 SLC12A9 TK2 KLRB1 TMEM248 PLP2 PDE7A ORAI3 ABCC6 STARD3NL RHBDD2 ZCCHC8 BOD1 MDFIC TXN ACTR3B PLBD1 IL1RAP DIPK1C PALMD LSM1 HPX TCERG1L ETNK2 C12orf60 ARPC5L ASNS STAP2 TRIM38 MRPL20 KLK1 SSTR3 ASAH1
Column: oncsis201520x8.pdf-203-SETD9
Caption: Click here for additional data file

Genes (77): SLC2A6 CHMP5 UBLCP1 FMN2 NUDT16 ATP5PO MYORG SLC27A2 TEX261 GBP2 PSMA3 ABHD4 FBXO41 ABCC1 MIEN1 JTB DHRS7B GAS2 PLA2G12A MTERF1 EBI3 ACTR3C NBN COQ3 ZDHHC23 SNN SH2D3A NUDCD3 BET1 PSMG4 KRTAP4-2 TIGD3 ZNHIT1 ENPP1 MCMDC2 ZCCHC10 RIDA HNMT AGFG2 MDH2 LIPH NR1H4 ABHD3 DUSP28 MGARP GPR150 TEX30 SIL1 GPC5 SRA1 XTBD1 KLHL31 FAAH2 HMOX2 CAMP COX7B LIAS CIAPIN1 FABP2 LSM5 PSKH1 GRAP DNAJC2 STK26 SLC35G1 CYB5R1 NUP42 TRNP1 CLEC4A TM2D1 CPPED1 MTMR14 MRPL36 MGAT4A AP5Z1 DUSP9 PHYH
Column: oncsis201520x8.pdf-204-TATDN1
Caption: Click here for additional data file

Genes (78): OSGIN2 WIPF3 NDUFB3 PDAP1 CHCHD6 TBCA HCN3 STARD10 STYXL1 NDUFS7 SRPK2 DYNLRB2 YRDC CASP6 ATPAF1 AGTPBP1 TJP2 PIEZO2 CMAS TTC1 KDF1 VAMP5 JPH1 MRPS28 ZCRB1 TNFRSF12A LSM10 MTCP1 PRKAG3 EAF2 SYTL3 TM2D2 DDX28 YKT6 AGK JADE2 NXPH2 PIK3R1 TSEN15 SCPEP1 ADAM9 CCDC25 HPGD GTF2H5 DPP3 CDCA7L PCBD1 FGFR4 PRELID1 KLF9 CPLANE2 CCDC171 SLC22A1 INTS10 EBP PPCDC RBBP7 MASP1 DEFB123 M6PR FAM3A MRPL18 ACSS2 B2M CD59 TMEM184A HNF4A NR0B1 SGMS2 ABHD14B PTAFR S100A12 GLRX2 SDHB PCYT1B PPARGC1B PSMA7 SLC26A2
Column: oncsis201520x8.pdf-205-MLXIPL
Caption: Click here for additional data file

Genes (77): PLS1 PDZK1IP1 C6orf52 EGF KIAA1217 ADRM1 PSMB8 MPV17 GPR108 S100A11 OGDH TSC22D4 MEFV TMEM170A CZIB C1GALT1 MAN1C1 SDHAF3 SGPP2 C12orf76 ARMCX3 HDHD3 TMEM31 UIMC1 BCO2 CHCHD2 RHOBTB3 RADX F11R CYSTM1 C1GALT1C1 IKZF2 KICS2 POLR2J KCNT1 TNR TCEAL9 COX7A2 RTN4IP1 SLC38A6 ADIPOR2 GJA1 GSDME AKIP1 NIT2 LRCH4 ATP6V0E1 CLTB TRIM56 SLC17A5 ORC5 TSPAN1 SERINC2 STX3 GCC1 GGCT NDUFB2 NEURL2 ATP5ME MYT1 SLCO4A1 TMEM140 COPS9 IMMP2L GDF9 MRPL15 SCGN C1RL AKAP9 GTSF1L SARAF CES2 ZMYND12 NDUFAB1 REEP6 MANEA PLAA
Column: oncsis201520x8.pdf-206-MTFR1
Caption: Click here for additional data file

Genes (76): DUS4L ATP5MC1 ELOB MRPS17 FAM53C RTN4 RNF44 FUCA1 TMEM120A ANKRD7 DUSP10 RNF14 ACADL GADD45G HEBP1 PPIF COX7C RABGGTA NLRC5 FCER1A FGD4 ARSK PXN CCDC69 SSBP1 MRPL13 CHRNA6 TMEM205 BSDC1 MMAB TMED4 ENPP4 MYO7A LACTB VEPH1 F8 SPATA33 TSPAN17 NDUFA5 COQ9 MAP3K15 FANK1 TMT1A UQCRB CCBE1 HLA-C IRF5 SLC14A2 MLIP PNLIPRP3 CD58 CIAO2B COX7A2L IDH3A TMEM209 RWDD1 CLDN12 LEPROTL1 RNASE2 SLC25A5 THUMPD1 POP7 CABLES2 GPD1 SERPINI1 PTRH1 ZBED8L PRKAA2 HLA-E FBXO15 SLC41A2 PPP1R3B RALGDS USP2 PARD6B PMPCB
Column: oncsis201520x8.pdf-207-CEBPA
Caption: Click here for additional data file

Genes (78): RANBP10 SOCS1 MYH14 MBOAT7 COX19 THAP5 URGCP TTC39B NUDT12 SPR TRIM73 RNF39 LRRC8B GK5 SLC33A2 CLTRN PIGF FZD9 CITED2 VPS50 SUMF2 MFNG ZDHHC4 SH3PXD2B METTL27 FABP3 NDUFA2 C6orf136 RNF103 WFDC13 NPC2 ABO NAA38 LBP CHCHD7 NDUFB5 CEP15 HINT2 CMC2 DPY30 SRD5A3 DMGDH PLCXD3 ZDHHC14 KRT80 PGRMC1 DCTN6 MPZ ABCA7 BUD31 LY96 NUDT2 AMHR2 TNPO1 ERI2 CARHSP1 SLPI SDHAF4 RFESD GSTA1 SLC48A1 S100A10 CREG1 MIMS2 SLC25A13 TSPAN33 INTS15 TMEM9B GBGT1 TLR4 NUPR1 SNAPC5 ESRRA KLK15 HLA-F PSPH LAMTOR2 TSGA10
Column: oncsis201520x8.pdf-208-PEX7
Caption: Click here for additional data file

Genes (78): RPL26L1 TMBIM4 MAMLD1 NTSR2 MRPS33 AHCYL2 PNPLA8 RIN3 BAG1 NDUFAF2 TMEM53 PDE8B ZG16B COXFA4 UQCR11 CTSA SAMD9 NUBP1 BRI3 CLN3 SLC29A1 DAGLB PEX3 SGK1 PDE6A SLC8B1 PPCS GSTA3 ANTKMT ZNF277 ALAD DERA LURAP1L LANCL2 MRAP ZNF800 PRLR ABHD11 TMEM70 PRKCA ANKRA2 UQCRQ PFDN1 GATM TMEM106B PSMA2 TUFT1 PPM1L DPYD YIPF1 MALSU1 FMO4 CSTA STAR CDK5 KGD4 TXNRD1 BLVRB SDC4 DAPK1 DNAJA1 ATP6V0E2 PARP12 SDC3 NOP10 LMTK2 COX17 FGG MRPS15 ATP6V1F TCAF1 SNTB1 GPRC5A CYB5A DMAC1 HESX1 CA8 CHCHD3
Column: oncsis201520x8.pdf-209-PEX11G
Caption: Click here for additional data file

Genes (44): ACSM1 DNAH11 MPLKIP TSPAN12 HK2 ACOT13 SUCLG1 ACSM3 CYP3A5 ATP5MF FAM219A PSMC2 MAF MGST1 DEXI HUS1 FOXO4 RPA3 C1orf53 B4GALT1 SMPDL3A ATP5MJ NR0B2 CIAO2A ACO1 ACSL4 SLC38A7 TM7SF2 GLTP PRDX4 TMEM59 NDUFB6 HINT1 CHD7 REPS2 MAP3K5 FIS1 TMEM60 OAT ING3 IL6R APOO RAB9A RAB22A
Column: oncsis201520x8.pdf-210-DNAJC5
Caption: Click here for additional data file

Paper: PMC4521181 (part 5 of 5)
